Paper: PMC11576910
Source: Rummagene, which extracts columns of genes from supplementary tables. Genes are given as human symbols even where the study used another organism, and not in the table's order.

Column: 41598_2024_80065_MOESM1_ESM.docx-0-TF_name; 41598_2024_80065_MOESM1_ESM.docx-4-SP1
Genes (8): CTCF ERG FOXA2 MAX MYC SIX2 SP1 USF1
